Source: Rummagene, which extracts columns of genes from supplementary tables. Genes are given as human symbols even where the study used another organism, and not in the table's order.

Genes (11): CTNNB1, EGF, VEGFA, GAPDH, NGF, CXCR4, FGF2, WNT5A, IGF1R, TNFRSF1B, GSK3B
Column: WRR-33-0-s001.docx-1-Gene

Paper: PMC12053109
